Gene lists read by software from the paper's tables and supplementary files (Rummagene). Names were converted to human gene symbols, whatever the organism studied; row order is not kept.

Genes (15): CXCL6 CXCL8 HMGB1 INHBA MMP1 MMP14 MMP2 MMP9 MXRA5 MXRA8 PCOLCE PCOLCE2 PLAU TIMP1 TIMP2
Column: proteomes-13-00041.nxml-Table_1-Unnamed_0

Paper: PMC12452512
